Paper: PMC7526521
Source: Rummagene, which extracts columns of genes from supplementary tables. Genes are given as human symbols even where the study used another organism, and not in the table's order.

Column: fphys-11-573433.nxml--Gene
Caption: functions: association with cytoskeleton and protein binding, with chromatin binding, and with oxidative stress (**Table 2**)  Differently expressed proteins identified by proteomic analysisAKR1A1LYZH2AFYDDAH1FGAFGBLAMB1LAMC1MYL2MYBPC3MYL5MYH10HNRNPUDKK3COPS7AYWHAQPAICS
Genes (17): AKR1A1 COPS7A DDAH1 DKK3 FGA FGB HNRNPU LAMB1 LAMC1 LYZ MACROH2A1 MYBPC3 MYH10 MYL2 MYL5 PAICS YWHAQ
